Paper: PMC10345126
Gene lists read by software from the paper's tables and supplementary files (Rummagene). Names were converted to human gene symbols, whatever the organism studied; row order is not kept.

Column: mmc1.pdf-9-Protein
Caption: including the hPGCLCs (shown is UCLA1 in Figures 1B and 1C and UCLA2 in **Figures S1**)  Document S1. Figures S1–S5 and Tables S1–S4
Genes (5): NANOG, SOX17, TFAP2C, PRDM1, XK
